Source: Rummagene, which extracts columns of genes from supplementary tables. Genes are given as human symbols even where the study used another organism, and not in the table's order.

Genes (217): ACOT7, AGO2, ANK2, ANLN, AP1S2, APOBEC3B, ARHGEF39, ASF1B, ASPM, ATAD2, AURKA, AURKB, BIRC5, BUB1, CA9, CABLES2, CARHSP1, CASP2, CCDC88C, CCNA2, CCNB1, CCNB2, CCNE2, CCNF, CDC20, CDC25B, CDC25C, CDCA3, CDCA4, CDCA5, CDCA7, CDCA8, CDK1, CDK5RAP2, CDKAL1, CDKN2A, CDKN3, CDT1, CELSR3, CENPA, CENPE, CENPF, CENPK, CENPU, CEP135, CEP55, CEP78, CEP85, CHEK1, CMSS1, CNKSR3, CNTN4, COXFA4L2, CRIP2, CSE1L, CSTF2, DDX11, DEPDC1B, DLGAP5, DNMT1, DNMT3B, DYM, DYNC2I2, E2F2, E2F8, ECT2, ENO1, ESPL1, EXO1, EXOSC10, EZH2, FAF1, FAM13A, FANCA, FANCB, FBXO5, FEN1, FLAD1, FOXM1, FSCN1, FXR1, GART, GAS2L3, GGH, GINS2, GMPS, GPI, GPR19, GTPBP2, GTSE1, H4C3, HES6, HILPDA, HMGB2, HMMR, IL17RB, IRF2BP2, KIF11, KIF14, KIF20A, KIF26A, KIF2C, KIF4A, KNL1, KNTC1, KPNA2, KRT80, LIG1, LMNB1, LMNB2, LZTFL1, MAD2L1, MAD2L2, MCM2, MCM4, MCM7, MELK, MEST, MND1, MTFR2, MYO19, NAV1, NCAPG, NDC1, NDE1, NEK2, NR2C1, NTHL1, NUF2, NUP155, NUP210, NUP62CL, NUSAP1, OIP5, ONECUT2, PABPC1L, PARP2, PAXX, PBK, PBRM1, PCLAF, PFKFB4, PLCXD1, PLK1, PLK4, PLOD2, POLA2, POLE2, POLQ, PPFIA4, PPM1G, PPP1R3E, PRC1, PRIM1, PROX1, PSMB7, PTTG1, RAB40C, RACGAP1, RAD51AP1, RAD54L, RBL1, RCC2, RCCD1, RFC4, RFC5, RMI2, RNASEH2A, RRM1, RRM2, RUVBL1, SCRIB, SGO1, SGO2, SHMT2, SKP2, SLBP, SLC25A19, SLC38A1, SMC4, SOX4, SPAG11B, SPAG5, SPC25, SPDL1, SPRR1A, SRGAP2, STAG1, STC2, STMN1, SUZ12, TACC3, TBC1D31, TCERG1, TIMELESS, TJP2, TK1, TMPO, TOP2A, TPX2, TRIP13, TRIT1, TTK, TUBA1B, TUBA1C, TYMS, UBE2C, UBE2T, UBN1, UHRF1, USP22, WDR54, WRAP73, YARS1, YEATS2, YY1, ZNF367
Column: emmm0006-0651-sd16.xls-Hes6_signature-AATF

Genes (468): AADAT, ABCA10, ABHD2, ABLIM2, ACADSB, ACTR3, ADAM2, ADAMTS3, ADAMTS5, ADCK2, ADGRG6, ADGRL4, ADRA2A, ADRB2, AGTPBP1, AGTR1, ALCAM, ALK, ALPK2, ALS2CL, ANGPT1, ANK3, ANKH, ANO3, ANO4, APBB2, AR, ARCN1, ARGLU1, ARHGAP40, ARHGAP6, ARHGEF26, ARHGEF7, ARL4A, ARL6, ASIC2, ATAD2, ATIC, ATP11B, ATP2C1, ATP6V0E1, ATP8A2, ATXN7L3B, AUH, BATF, BCHE, BCL9, BFAR, BFSP2, BRCA1, BRINP3, C14orf132, C1GALT1, C1orf116, C1orf21, C8orf34, CAB39L, CARMIL1, CCDC149, CCDC158, CCDC54, CCNH, CDC14A, CDC26, CDH18, CDH9, CDK19, CDV3, CDYL, CEP120, CHD6, CITED2, CMBL, CNTN4, CNTNAP2, COL14A1, COL4A1, COX10, CPQ, CRISP1, CSAD, CTDNEP1, CTNNA3, CTXN3, CUX2, CYB5B, CYRIA, DAOA, DCDC2C, DDAH1, DDO, DDR2, DEPDC1, DGKB, DIP2B, DISP1, DMRTA1, DMXL2, DPYD, DUSP10, EDA, EIF3H, EIF4E, ELAPOR2, ELOVL7, ELP5, EMCN, EOLA2, EPB41L4B, EPHA7, EPN1, EPN2, EPSTI1, ERC2, ERMP1, ETNK1, ETS1, FABP7, FAM107B, FAM162A, FAM174B, FAM53A, FAM9B, FASTKD2, FAT3, FBXL7, FBXO46, FBXW7, FGD6, FGGY, FIGN, FILIP1, FLRT2, FMN1, FOXN2, FOXP2, FREM3, FRY, FTMT, FYB2, FZD8, GALNT18, GARRE1, GBE1, GCM1, GHR, GMDS, GMNC, GPATCH2, GPC5, GPR158, GPRC5A, GRAMD2A, GRIA3, GRIK2, GRIK4, GRM7, GUCY1A2, GULP1, HAS2, HDAC9, HECTD4, HEMK2, HERC3, HEY2, HGF, HINT1, HLA-DMA, HMCN1, HMGA1, HMGXB4, HOPX, HOXA3, HRNR, HS3ST5, HS6ST2, HSD17B6, HTR3A, IGF1, IGF2BP3, ILDR1, IMMP2L, INO80C, INTS7, IPMK, IRS1, IRX5, IZUMO3, JAZF1, KAT6A, KAZN, KCNA2, KCNAB1, KCND3, KCNJ5, KCNMA1, KCNMB2, KDM4B, KIAA0825, KLF6, KLF7, KLHL29, KTN1, L3MBTL3, LAMC1, LDAH, LHFPL3, LIMCH1, LMX1A, LONRF1, LPA, LRRC4C, LRRC7, LRRIQ1, LYRM4, LYZL4, MAB21L3, MAFB, MAGI1, MAN1A1, MANEA, MAOA, MAPKAP1, MARCHF10, MARCHF3, MAT2B, MBNL1, MCCC2, MCPH1, MED13L, MEGF9, METTL21A, MKLN1, MKRN3, MLH1, MMP16, MMP26, MREG, MRPS17, MTOR, MTX2, MYB, MYCBP2, MYO6, NAALADL2, NAF1, NAV1, NCOA1, NCOR1, NEBL, NECAB1, NETO1, NEU3, NFIX, NHERF1, NIBAN1, NKAIN3, NLGN1, NLRC3, NR3C1, NRG3, NRXN3, NSD2, NSUN7, NT5DC1, NTM, NUCKS1, NUDT10, NUFIP1, NUP205, NUP93, NXPH2, OPCML, OR51A2, ORC5, OSBPL8, OTOGL, OXR1, PABPC4, PAPSS2, PARD3, PARP1, PARP15, PARP8, PAX1, PCBP3, PCDHGA1, PCDHGA2, PCDHGA3, PCDHGA5, PCDHGB1, PCDHGB2, PDE4D, PDZRN3, PHF8, PIP4K2A, PLA2G5, PLCB1, PLCXD3, PLXNA2, PMEPA1, PMP22, PNLIPRP1, POT1, POU2AF2, PPFIBP2, PRDM1, PRDM10, PRICKLE1, PSD3, PTGFR, PTPRC, PTPRJ, PUM1, PXDN, PYGB, RAB28, RAB31, RAB6C, RAI2, RALGAPA1, RALYL, RASEF, RASSF3, RD3, REEP3, REPIN1, RETREG1, RETSAT, RFC1, RFTN2, RGPD4, RGS18, RGS2, RGS3, RHAG, RHOBTB2, RIOK2, RLIM, RNF145, RNF157, ROBO1, ROR1, RPA3, RPL22L1, RPLP1, RPS6KB1, RTN1, RYBP, SALL1, SC5D, SELENOF, SEMA3A, SEMA3E, SGCD, SI, SIRPA, SKAP1, SLC16A7, SLC25A20, SLC25A33, SLC31A1, SLC35F4, SLC38A10, SLC38A2, SLC38A9, SLC39A6, SLC44A3, SLC45A1, SLCO1A2, SLCO1C1, SLIT2, SLITRK5, SMIM2, SMPD3, SOX13, SOX6, SPINK14, SPRED1, SPRY2, SPRYD7, SPSB1, SRPK2, ST3GAL1, ST8SIA3, STARD13, STEAP1, STK3, STK39, STK4, STX18, SUDS3, SULT1E1, SVIP, SYCP2L, SYT1, SYT10, TACC2, TACR1, TAFA4, TANC1, TBC1D14, TBC1D5, TBX3, TBXT, TENM3, TENM4, TEX36, TGFBR3, TGM3, THRAP3, THRB, THSD7A, TIGD6, TLE1, TLR7, TM4SF1, TMC6, TMEFF2, TMEM164, TMEM245, TMOD3, TNFRSF10B, TNIK, TNK2, TNS1, TRHDE, TRIM2, TRIM35, TRIM36, TRIM63, TRPM8, TRPV6, TSLIG3A, TTC29, TTLL1, TTLL7, TUT7, TXLNB, TXNDC16, TYMP, UBE2E3, UBE2V2, UBE3C, UBE4B, UGT8, UMAD1, UNC5D, VPS13C, VWA8, WDFY2, WNK1, WWOX, WWP1, XG, XPNPEP1, XPO4, XRCC2, XYLT1, YEATS2, ZBP1, ZBTB10, ZBTB7C, ZCCHC2, ZNF385B, ZPLD1, ZSWIM6, ZWINT
Column: emmm0006-0651-sd13.xlsx-Enhanced-EnsemblGenes

Genes (464): AADAT, ABCA10, ABHD2, ABLIM2, ACADSB, ACTR3, ADAM2, ADAMTS3, ADAMTS5, ADCK2, ADGRG6, ADGRL4, ADRA2A, ADRB2, AGTPBP1, AGTR1, ALCAM, ALK, ALPK2, ALS2CL, ANGPT1, ANK3, ANKH, ANO3, ANO4, APBB2, AR, ARCN1, ARGLU1, ARHGAP40, ARHGAP6, ARHGEF26, ARHGEF7, ARL4A, ARL6, ASIC2, ATAD2, ATIC, ATP11B, ATP2C1, ATP6V0E1, ATP8A2, ATXN7L3B, AUH, BATF, BCHE, BCL9, BFAR, BFSP2, BRCA1, BRINP3, C14orf132, C17orf78, C1GALT1, C1orf116, C1orf21, C8orf34, CAB39L, CARMIL1, CCDC149, CCDC158, CCDC54, CCNH, CDC14A, CDC26, CDH18, CDH9, CDK19, CDV3, CDYL, CEP120, CHD6, CHN2, CITED2, CMBL, CNTN4, CNTNAP2, COL14A1, COL4A1, COX10, CRISP1, CSAD, CTDNEP1, CTNNA3, CTXN3, CUX2, CYB5B, CYRIA, DAOA, DCDC2C, DDAH1, DDO, DDR2, DEPDC1, DGKB, DIP2B, DISP1, DMRTA1, DMXL2, DPYD, DUSP10, EDA, EIF3H, EIF4E, ELAPOR2, ELOVL7, ELP5, EMCN, EOLA2, EPB41L4B, EPHA7, EPN1, EPN2, EPSTI1, ERC2, ERMP1, ETNK1, ETS1, FABP7, FAM107B, FAM162A, FAM174B, FAM53A, FAM9B, FASTKD2, FAT3, FBXL7, FBXO46, FBXW7, FGD6, FGGY, FIGN, FILIP1, FLRT2, FMN1, FOXN2, FOXP2, FREM3, FRY, FTMT, FYB2, FZD8, GALNT18, GARRE1, GBE1, GCM1, GHR, GMDS, GOLGA6L6, GPATCH2, GPC5, GPR158, GPRC5A, GRAMD2A, GRIA3, GRIK2, GRIK4, GRM7, GUCY1A2, GULP1, HAS2, HDAC9, HECTD4, HEMK2, HERC3, HEY2, HGF, HINT1, HLA-DMA, HMCN1, HMGA1, HMGXB4, HOPX, HOXA3, HRNR, HS3ST5, HS6ST2, HSD17B6, HTR3A, IGF1, IGF2BP3, ILDR1, IMMP2L, INO80C, INTS7, IPMK, IRS1, IRX5, IZUMO3, JAZF1, KAT6A, KAZN, KCNA2, KCNAB1, KCND3, KCNJ5, KCNMA1, KCNMB2, KDM4B, KIAA0825, KLF6, KLF7, KLHL29, KTN1, L3MBTL3, LAMC1, LDAH, LHFPL3, LIMCH1, LMX1A, LONRF1, LPA, LRRC4C, LRRC7, LRRIQ1, LYRM4, LYZL4, MAB21L3, MAFB, MAGI1, MAN1A1, MANEA, MAOA, MAP1LC3B2, MAPKAP1, MAT2B, MBNL1, MCCC2, MCPH1, MED13L, MEGF9, METTL21A, MKLN1, MKRN3, MLH1, MMP16, MMP26, MREG, MRPS17, MTOR, MTX2, MYB, MYCBP2, MYO6, NAALADL2, NAF1, NAV1, NCOA1, NCOR1, NEBL, NECAB1, NETO1, NEU3, NFIX, NHERF1, NIBAN1, NKAIN3, NLGN1, NLRC3, NR3C1, NRG3, NRXN3, NSD2, NSUN7, NT5DC1, NTM, NUCKS1, NUDT10, NUFIP1, NUP205, NUP93, NXPH2, OPCML, OR51A2, ORC5, OSBPL8, OTOGL, OXR1, PABPC4, PAPSS2, PARD3, PARP1, PARP15, PARP8, PAX1, PCBP3, PCDHGA1, PCDHGA2, PCDHGA3, PCDHGA5, PCDHGB1, PCDHGB2, PDE4D, PDZRN3, PHF8, PIP4K2A, PLA2G5, PLCB1, PLCXD3, PLXNA2, PMEPA1, PMP22, PNLIPRP1, POT1, POU2AF2, PPFIBP2, PRDM1, PRDM10, PRICKLE1, PSD3, PTGFR, PTPRC, PTPRJ, PUM1, PXDN, PYGB, RAB28, RAB31, RAB6C, RAI2, RALGAPA1, RALYL, RASEF, RASSF3, RD3, REEP3, REPIN1, RETREG1, RETSAT, RFC1, RFTN2, RGPD4, RGS18, RGS2, RGS3, RHAG, RHOBTB2, RIOK2, RLIM, RNF145, RNF157, ROBO1, ROR1, RPA3, RPL22L1, RPLP1, RPS6KB1, RTN1, RYBP, SALL1, SC5D, SEMA3A, SEMA3E, SGCD, SI, SIRPA, SKAP1, SLC16A7, SLC25A20, SLC25A33, SLC31A1, SLC35F4, SLC38A10, SLC38A2, SLC38A9, SLC39A6, SLC44A3, SLC45A1, SLCO1A2, SLCO1C1, SLIT2, SLITRK5, SMPD3, SOX13, SOX6, SPINK14, SPRED1, SPRY2, SPRYD7, SPSB1, SRPK2, ST3GAL1, ST8SIA3, STARD13, STEAP1, STK3, STK39, STK4, STX18, SUDS3, SULT1E1, SVIP, SYCP2L, SYT1, SYT10, TACC2, TACR1, TAFA4, TANC1, TBC1D14, TBC1D5, TBX3, TBXT, TENM4, TEX36, TGFBR3, TGM3, THRAP3, THRB, THSD7A, TIGD6, TLE1, TLR7, TM4SF1, TMC6, TMEFF2, TMEM164, TMEM245, TMOD3, TNFRSF10B, TNIK, TNK2, TNS1, TRHDE, TRIM2, TRIM35, TRIM36, TRIM63, TRPM8, TRPV6, TSLIG3A, TTC29, TTLL1, TTLL7, TUT7, TXLNB, TXNDC16, TYMP, UBE2E3, UBE2V2, UBE3C, UBE4B, UGT8, UNC5D, VPS13C, VWA8, WDFY2, WNK1, WWOX, WWP1, XG, XPNPEP1, XPO4, XRCC2, XYLT1, YEATS2, ZBP1, ZBTB10, ZBTB7C, ZCCHC2, ZNF385B, ZPLD1, ZSWIM6, ZWINT
Column: emmm0006-0651-sd13.xlsx-Enhanced-SymbolGenes

Genes (1377): AADAT, AAGAB, ABCC1, ABCC2, ABCC4, ABCD3, ABHD11, ABHD2, ABL1, ABLIM3, ABRAXAS2, ACAD11, ACKR3, ACMSD, ACO1, ACP6, ACSM1, ACTL6A, ACVR2A, ADAM28, ADAM7, ADAM9, ADAMTS18, ADAMTS5, ADAMTS9, ADARB1, ADCK2, ADGB, ADGRG4, ADGRG6, ADGRL2, ADGRL3, ADGRL4, ADK, ADO, ADORA1, ADPRM, ADRB2, AFDN, AFF4, AFP, AGGF1, AGK, AGO4, AGPAT3, AGR2, AGTRAP, AK9, AKAP10, AKAP12, AKAP13, AKAP6, AKAP7, AKIRIN2, AKT2, ALAS2, ALCAM, ALDH1A2, ALDH1A3, ALDOB, ALOX15B, ALPK2, AMPD2, AMY1C, ANGPT4, ANGPTL4, ANK3, ANKH, ANKIB1, ANKRD28, ANKRD29, ANKRD31, ANKRD7, ANKS1B, ANP32E, ANXA1, ANXA5, AP3B1, AP4M1, APAF1, API5, APOO, APP, ARCN1, ARG1, ARHGAP26, ARHGAP28, ARHGAP29, ARHGAP32, ARHGAP6, ARHGEF10, ARHGEF28, ARID2, ARID3A, ARL15, ARL4A, ARL4C, ARL6, ARL6IP1, ARMC1, ARMC8, ARMC9, ARSG, ARTN, ASAH1, ASB4, ASNSD1, ASPH, ASS1, ASXL2, ATF7IP, ATIC, ATOH1, ATOSA, ATP10B, ATP6V0D1, ATP6V0E1, ATP8B4, ATP9B, ATXN3L, ATXN7L3B, AVL9, AXIN2, AZGP1, B3GALT1, B3GNT6, BABAM2, BACE2, BACH1, BANK1, BARX2, BBOX1, BCAS3, BCHE, BCL6, BEND7, BET1, BIRC2, BIRC6, BLVRB, BMPR1B, BNIP2, BOK, BORCS5, BPNT2, BRINP3, BTAF1, BTF3, C10orf120, C10orf90, C1orf21, C2orf76, C3orf52, C5, C7orf25, C8orf34, C9orf152, CABLES1, CACNA1C, CACNA1D, CACNA1E, CACNA1G, CACNA2D1, CACNA2D3, CADM2, CADPS2, CALN1, CAMK1D, CAMK2D, CAMTA1, CAND1, CAP2, CAPN14, CARMIL1, CARTPT, CASP2, CAST, CASZ1, CAVIN2, CBLN2, CBR3, CCDC14, CCDC141, CCDC160, CCDC54, CCDC57, CCDC59, CCDC85C, CCDC91, CCDC93, CCNG2, CD164, CD180, CD34, CD36, CD44, CD55, CD58, CD83, CD9, CDC14A, CDC20B, CDC73, CDCA7L, CDH10, CDH11, CDH13, CDH18, CDH19, CDH23, CDH6, CDH7, CDH9, CDK14, CDK8, CDKN2B, CDS2, CEP112, CEP120, CEP128, CEP295, CEP76, CEP85L, CFAP58, CFAP61, CFTR, CHCHD4, CHCHD5, CHN1, CHRNA2, CHRNA7, CIAO2A, CIBAR2, CIP2A, CIPC, CITED2, CLDN10, CLDN16, CLIC5, CLIP1, CLMP, CLSTN2, CLXN, CMPK2, CMTM7, CNBD1, CNIH3, CNTN3, CNTN4, CNTNAP2, CNTNAP4, COBLL1, COG6, COG7, COL12A1, COL14A1, COL23A1, COMMD3, CORIN, CORO2A, COXFA4, CPNE4, CPNE8, CPQ, CPSF7, CPVL, CRAMP1, CRAT, CRB2, CREB3L1, CREB5, CRISPLD2, CRTC1, CRYM, CSF1, CSMD2, CSRNP1, CSRNP3, CSRP2, CTBP1, CTIF, CTNNA1, CTNNA3, CTNNAL1, CTNNBL1, CTNND1, CTPS2, CTTNBP2NL, CUL5, CUX1, CWC22, CWF19L2, CYLC1, CYP7B1, CYRIA, DAAM1, DAB1, DAD1, DAGLA, DAOA, DAP, DAPK1, DBI, DCAF12L2, DCK, DCUN1D3, DDAH1, DDC, DDX1, DDX18, DDX60, DEFB132, DENND1A, DENND5B, DEUP1, DHCR24, DHRS2, DHX15, DIDO1, DIP2A, DIPK2B, DIS3L2, DLG1, DLG2, DLG5, DMGDH, DNAAF11, DNAJA2, DNAJB4, DNAJB9, DNAJC1, DNAJC27, DNASE2B, DNM1L, DOCK10, DOCK2, DOCK5, DOCK9, DOP1A, DPH6, DPY19L2, DPYD, DR1, DSC1, DSCAM, DTWD2, DYNC2H1, DYNC2I1, DYNLRB2, DZANK1, DZIP1, E2F5, E2F7, EBF2, EBF3, ECE1, ECI2, ECPAS, EDA2R, EDC3, EDN1, EEFSEC, EFCAB12, EFEMP1, EFNA5, EFNB2, EGLN3, EHF, EID1, EIF2AK1, EIF2AK4, EIF4E3, EIF5B, ELL2, ELOVL5, ELP1, EMCN, EML6, ENO4, ENPP3, ENPP4, EOMES, EPHA7, EPHX1, EPM2A, EPS8, ERC1, ERC2, ERCC6L2, ERN1, ERRFI1, ESF1, ESR1, ESRRG, ETAA1, ETF1, ETFA, ETNK1, ETS1, ETV6, EVA1C, EVI5, EVL, EXOC4, EXOC6, EXT1, EXTL2, EYA1, EYS, F9, FABP12, FABP5, FAM110B, FAM111A, FAM117B, FAM13A, FAM162A, FAM170A, FAM174B, FAM181B, FAM204A, FAM81A, FAM9C, FANK1, FAR1, FARP1, FAT1, FAXDC2, FBN1, FBXL17, FBXL5, FBXO33, FBXO38, FBXO4, FBXO42, FCHO2, FCRLB, FEM1C, FERRY3, FGD6, FGFR2, FIGN, FLNB, FLRT2, FLVCR2, FMR1NB, FNBP1L, FNDC3B, FOXN3, FOXP1, FRAS1, FRRS1, FSCB, FST, FSTL5, FTMT, FTO, FUT8, FUT9, GABBR2, GABRB2, GABRB3, GALC, GALK2, GANC, GARIN2, GAS1, GAS7, GATA6, GATM, GBE1, GBP5, GBP6, GCLC, GCNT2, GDAP1, GIMAP5, GIPC2, GLI3, GLRX, GLYATL1, GMDS, GMPS, GNAI1, GNAQ, GNB5, GOLGA7, GOT1, GOT2, GPAM, GPC3, GPC5, GPC6, GPR107, GPR141, GPR149, GPR155, GPR158, GPR173, GPR37, GPR63, GRAMD2B, GRB10, GREB1, GRIA3, GRIK2, GRIK4, GRK7, GRM3, GRM7, GSR, GSTA1, GTF3C6, GULP1, GXYLT1, H2AZ1, HAO2, HCFC2, HDAC4, HDAC9, HDC, HDGFL1, HECTD1, HECTD2, HECW2, HELT, HEMK2, HERC2, HERC3, HEY2, HGD, HIF1A, HINT1, HLX, HMGCLL1, HMGCS2, HMGXB4, HMOX2, HMX3, HNMT, HNRNPC, HOMER1, HOPX, HPD, HRH3, HS3ST1, HS3ST2, HS3ST3A1, HSD11B1, HSD17B4, HSDL2, HSPA4, HTR1A, HTR1B, HTR3A, HUNK, HYLS1, ID2, IFNLR1, IFT22, IFTAP, IGFBP3, IGFBP7, IGSF9B, IL10RB, IL13RA1, IL1RAP, IL1RAPL1, IL20RB, IL36G, IL6R, ILRUN, IMMP2L, IMPA2, IMPG1, INPP5A, INSC, INSIG2, IPMK, IQGAP1, IQGAP2, IQUB, IRAK1BP1, IREB2, IRF2BPL, IRS2, IRX2, IRX3, ITGA1, ITGA11, ITIH5, ITPR2, ITPRID2, IYD, JMY, JPH2, KANK1, KANSL1, KAT6B, KBTBD2, KCMF1, KCND2, KCNH7, KCNK13, KCNMA1, KCNMB2, KCNMB4, KCNN2, KCNQ4, KCTD8, KDM4C, KHDRBS3, KIAA0232, KIAA0319, KIF15, KLF10, KLF13, KLF4, KLF6, KLHL28, KLHL29, KLK15, KLK2, KLK3, KMT2D, KNTC1, KRR1, KRT80, KYNU, LACTB2, LAMA1, LAMC1, LARGE1, LBH, LCOR, LCP1, LDAH, LDLRAD4, LECT2, LEF1, LIFR, LIMCH1, LIPC, LMX1A, LMX1B, LNPEP, LNPK, LNX2, LPAR3, LPP, LRBA, LRGUK, LRIG3, LRMDA, LRRC1, LRRC3B, LRRCC1, LRRIQ1, LRRTM4, LSM11, LTBR, LTF, LURAP1L, LUZP1, LUZP2, LY75, LYRM1, MAB21L3, MACF1, MACROD2, MAF, MAFB, MAGEB18, MAGI3, MAML2, MAN2A1, MAN2A2, MANEA, MAP3K7, MAP6, MAPK10, MAPK4, MAPKAP1, MATN1, MB, MB21D2, MBNL1, MBP, MC5R, MCCC2, MCM7, MCM8, MCM9, MCPH1, MCU, MEAF6, MECOM, MED10, MED13L, MED27, MEF2A, MEIS1, MEP1A, MERTK, MESP2, MET, METTL15, METTL21A, METTL2B, METTL8, MFHAS1, MGAM2, MIA3, MIB1, MIB2, MICU3, MID1, MKLN1, MKRN3, MLEC, MLH1, MLLT10, MLXIP, MME, MMP16, MMP20, MMP26, MMUT, MON1B, MON2, MORN2, MPDZ, MPHOSPH6, MPP7, MPRIP, MRPL33, MRPL39, MRPS27, MRPS6, MS4A6E, MSH3, MSRB3, MSX2, MTA2, MTARC1, MTDH, MTHFD1L, MTMR2, MTMR9, MTOR, MTUS1, MUC20, MVB12B, MX2, MYB, MYBPC1, MYCBP2, MYCN, MYL10, MYLK, MYO10, MYO1D, MYO3B, NAA11, NALF1, NAMPT, NAV1, NAV2, NBEA, NCAM2, NCEH1, NCF4, NCOA7, NDUFAF6, NEDD1, NEDD4L, NETO1, NFE2L3, NFIB, NGF, NIBAN1, NIBAN2, NIN, NIPA2, NKAIN2, NLGN1, NLGN4Y, NMBR, NMD3, NME9, NOCT, NOL10, NOSTRIN, NPAS3, NPHP3, NPNT, NPVF, NPY, NPY4R, NR2F1, NR2F2, NR3C2, NRCAM, NRG3, NRIP1, NRXN3, NSMAF, NT5DC3, NTM, NTNG1, NTRK2, NTRK3, NUAK1, NUCKS1, NUDT11, NUF2, NUFIP1, NUMB, NUP205, NUP210, NUP35, NVL, NXPH1, NXPH2, ODC1, OLA1, OLFM4, OPA1, OR10Q1, OR4F15, OR4K1, OR4M2B, OR51A7, OR52K1, OR9A2, ORC5, OSBP, OSBPL10, OSBPL3, OSTM1, OTULIN, OXCT1, P3H2, PABPC1, PABPC5, PACSIN2, PAK4, PAPSS1, PARD3, PARD3B, PARK7, PARN, PARP1, PARP11, PARP8, PARVA, PBX3, PCDH10, PCDH15, PCDHA1, PCDHA2, PCDHA3, PCDHA4, PCED1B, PCNX1, PCSK4, PDCD4, PDE10A, PDE4B, PDE4D, PDE8B, PDE9A, PDGFD, PDHA2, PDLIM5, PDSS2, PDZD8, PDZRN3, PEG3, PENK, PER2, PEX13, PEX2, PEX5L, PFKP, PGM5, PGS1, PHF12, PHF14, PHKA1, PHLDB2, PIAS1, PIEZO2, PIGV, PIK3AP1, PIK3C3, PIK3R1, PIP4K2A, PIP4P2, PITHD1, PITRM1, PKHD1, PKIA, PKN2, PLA2G4A, PLCB4, PLCXD3, PLD6, PLEKHG4B, PLK2, PLPP1, PLPP3, PLPPR1, PLTP, PLXNA4, PM20D2, PMEPA1, PMFBP1, PNOC, POC1A, POLE2, POLI, POLR1D, POT1, POU2AF1, POU2AF2, POU2AF3, POU3F1, POU4F1, POU5F1B, PPARG, PPARGC1B, PPFIA2, PPFIBP2, PPM1H, PPM1L, PPP1CB, PPP1R12A, PPP1R12B, PPP1R1C, PPP1R36, PPP2R2A, PPP3CA, PPP4R3A, PPP6R3, PRDM1, PREP, PRICKLE1, PRKAR2A, PRKAR2B, PRKCA, PRKCD, PRKD1, PRKG1, PRKRIP1, PRL, PRMT6, PROK2, PRPF19, PRPF39, PRR15L, PSAT1, PSD3, PSD4, PSEN1, PSMA1, PSMD14, PTCH1, PTGFR, PTK7, PTPDC1, PTPRB, PTPRM, PTPRR, PUM1, PUS10, PUS3, PWWP3B, PXDN, QSOX1, RAB11FIP3, RAB23, RAB27A, RAB6B, RAB7A, RABL3, RAD21, RAD54L2, RALGAPA1, RALGAPB, RALGPS1, RANBP17, RANBP3L, RAPGEF2, RAPGEF4, RARB, RASEF, RASGEF1B, RASGRF2, RASSF8, RBBP8, RBM25, RBM33, RBMS1, RBMS3, RBPJ, REEP3, RFC1, RFX2, RFX6, RFX8, RGMA, RGMB, RGS2, RHOBTB3, RHOJ, RHOT1, RICTOR, RIN2, RIPK2, RNASEH2B, RND3, RNF170, RNF7, RNGTT, ROBO1, ROBO2, ROBO4, ROCK1, ROR1, RORA, RPLP1, RPRD1B, RPS24, RPS6KB1, RRAS2, RTP4, RUNX1T1, RUVBL1, RYR3, S100P, S100Z, SALL1, SAMD5, SARAF, SASH1, SBSPON, SCAP, SCEL, SCGB1D1, SCNN1A, SCNN1G, SCO1, SCOC, SDAD1, SDK1, SEC23IP, SECISBP2L, SELENOP, SEM1, SEMA3A, SEMA3C, SEMA6A, SEMA6D, SENP6, SEPTIN9, SERINC5, SERP1, SERPINA3, SERPINB2, SERPINI1, SETD3, SGIP1, SGK3, SH2D4B, SH3PXD2B, SH3RF1, SH3TC2, SHANK2, SHC4, SHF, SHISA3, SHISA6, SHLD1, SHMT2, SHPRH, SHROOM3, SIAH1, SIL1, SIRPG, SKAP1, SKAP2, SLC14A2, SLC16A7, SLC16A9, SLC19A2, SLC1A2, SLC22A4, SLC23A2, SLC26A3, SLC30A8, SLC35A3, SLC35B3, SLC35D4, SLC35F1, SLC35F2, SLC35F5, SLC36A2, SLC36A4, SLC38A1, SLC39A11, SLC44A3, SLC45A1, SLC45A4, SLC4A10, SLC5A11, SLC7A2, SLC9A7, SLC9A9, SLCO1B3, SLCO2A1, SLIT2, SLITRK1, SLTM, SMARCA1, SMARCA2, SMCHD1, SMPX, SMS, SNAI2, SND1, SNX10, SNX16, SOAT1, SOCS6, SOX11, SOX6, SPACA1, SPAG17, SPATA13, SPATA31D1, SPESP1, SPINK14, SPIRE1, SPOCK1, SPON2, SPP2, SPRY1, SPSB1, SRBD1, SRGAP3, SRPX2, SSH2, ST3GAL1, ST3GAL5, ST6GALNAC1, ST6GALNAC5, ST7, ST7L, ST8SIA1, STAG1, STAM, STAR, STAT3, STEAP4, STIMATE, STK3, STOML3, STON2, STPG1, STPG2, STT3B, SUCLG1, SUCLG2, SUCO, SUFU, SUGCT, SUMO3, SV2C, SYCP2L, SYDE2, SYK, SYNDIG1, SYT1, SYT4, SZRD1, TAB2, TAC1, TAFA2, TANC1, TANC2, TBC1D19, TBC1D2B, TBC1D5, TBCCD1, TBL1XR1, TBX3, TCERG1L, TDRD1, TECPR2, TECTB, TENM2, TENM4, TESK2, TEX29, TEX36, TEX55, TFEC, TFPI, THBS1, THRB, THSD4, THSD7A, THSD7B, TIAM2, TIPE1, TJP1, TJP2, TLE1, TLE3, TLE4, TLK1, TLL1, TLL2, TLN2, TLR3, TLR5, TMEFF2, TMEM135, TMEM164, TMEM207, TMEM245, TMEM260, TMEM33, TMEM38B, TMEM45B, TMEM60, TMEM87A, TMEM87B, TMEM8B, TMEM92, TMPRSS2, TMPRSS3, TMT1A, TMTC1, TMTC2, TNFAIP8, TNFRSF10B, TNFRSF1B, TNFSF10, TNFSF11, TNFSF8, TNP1, TNRC6B, TOB2, TOP2B, TOR1AIP1, TOX2, TPCN1, TPD52L1, TPRG1, TRAF3, TRAM1L1, TRAT1, TRHDE, TRIB1, TRIT1, TRPC3, TRPC5, TRPS1, TSC22D3, TSHZ3, TSPAN5, TSPEAR, TSPY10, TTC12, TTC39A, TTC39C, TTF1, TTLL5, TTLL6, TXK, TXLNB, TXNDC16, TXNDC5, TXNRD1, TYMP, TYRP1, UACA, UBAP1, UBE2D1, UBE2G1, UBE2G2, UBE2V2, UBE3C, UBL3, UBR4, UCP3, UGT8, ULK4, UMAD1, UNC13C, UQCC2, URI1, USP17L2, USP25, USP29, USP3, USP43, USP54, USP7, UST, UTS2B, VAC14, VAV1, VEPH1, VGLL3, VLDLR, VPS13A, VPS13B, VPS13C, VPS13D, VPS50, VWC2, WASHC3, WDFY2, WDFY3, WDR11, WFDC2, WIF1, WSB1, WT1, WWC2, WWC3, WWOX, XCL1, XCR1, XKR4, XKR9, XPNPEP1, XPO7, XRN1, YARS2, YIPF5, YPEL1, YTHDC2, YTHDF1, ZBBX, ZBP1, ZBTB10, ZBTB7C, ZC2HC1A, ZCWPW2, ZFAT, ZFHX3, ZFHX4, ZMIZ1, ZMYM4, ZNF106, ZNF385B, ZNF385D, ZNF521, ZNF532, ZNF536, ZNF608, ZNF621, ZNF697, ZNF704, ZNF714, ZNF804A, ZNF92, ZPLD1, ZSCAN5A, ZSWIM2, ZWILCH, ZWINT, ZZEF1
Column: emmm0006-0651-sd13.xlsx-Rescued-EnsemblGenes

Genes (1381): AADAT, AAGAB, ABCC1, ABCC2, ABCC4, ABCD3, ABHD11, ABHD2, ABL1, ABLIM3, ABRAXAS2, ACAD11, ACBD6, ACKR3, ACMSD, ACO1, ACP6, ACSM1, ACTL6A, ACVR2A, ADAM28, ADAM7, ADAM9, ADAMTS18, ADAMTS5, ADAMTS9, ADARB1, ADCK2, ADGB, ADGRG4, ADGRG6, ADGRL2, ADGRL3, ADGRL4, ADK, ADO, ADORA1, ADPRM, ADRB2, AFDN, AFF4, AFP, AGBL1, AGGF1, AGK, AGO4, AGPAT3, AGR2, AGTRAP, AK9, AKAP10, AKAP12, AKAP13, AKAP6, AKAP7, AKIRIN2, AKT2, ALAS2, ALCAM, ALDH1A2, ALDH1A3, ALDOB, ALOX15B, ALPK2, AMPD2, AMY1C, ANGPT4, ANGPTL4, ANK3, ANKH, ANKIB1, ANKRD28, ANKRD29, ANKRD31, ANKRD7, ANKS1B, ANP32E, ANXA1, ANXA5, AP3B1, AP4M1, APAF1, API5, APOO, APP, ARCN1, ARG1, ARHGAP26, ARHGAP28, ARHGAP29, ARHGAP32, ARHGAP6, ARHGEF10, ARID2, ARID3A, ARL15, ARL4A, ARL4C, ARL6, ARL6IP1, ARMC1, ARMC8, ARMC9, ARSG, ARTN, ASAH1, ASB4, ASNSD1, ASPH, ASS1, ASXL2, ATF7IP, ATIC, ATOH1, ATOSA, ATP10B, ATP6V0D1, ATP6V0E1, ATP8B4, ATP9B, ATXN3L, ATXN7L3B, AVL9, AXIN2, AZGP1, B3GALT1, B3GNT6, BABAM2, BACE2, BACH1, BANK1, BARX2, BBOX1, BCAS3, BCHE, BCL6, BEND7, BET1, BIRC2, BIRC6, BLVRB, BMPR1B, BNIP2, BOK, BORCS5, BPNT2, BRINP3, BTAF1, BTF3, C10orf120, C10orf90, C17orf78, C1orf21, C2orf76, C3orf52, C5, C7orf25, C8orf34, C9orf152, CABLES1, CACNA1C, CACNA1D, CACNA1E, CACNA1G, CACNA2D1, CACNA2D3, CADM2, CADPS2, CALN1, CAMK1D, CAMK2D, CAMTA1, CAND1, CAP2, CAPN14, CARMIL1, CARTPT, CASP2, CAST, CASZ1, CAVIN2, CBLN2, CBR3, CCDC14, CCDC141, CCDC160, CCDC54, CCDC57, CCDC59, CCDC85C, CCDC91, CCDC93, CCNG2, CD164, CD180, CD34, CD36, CD44, CD55, CD58, CD83, CD9, CDC14A, CDC20B, CDC73, CDCA7L, CDH10, CDH11, CDH13, CDH18, CDH19, CDH23, CDH6, CDH7, CDH9, CDK14, CDK8, CDKN2B, CDS2, CEP112, CEP120, CEP128, CEP295, CEP76, CEP85L, CFAP58, CFAP61, CFTR, CHCHD4, CHCHD5, CHN1, CHRNA2, CHRNA7, CIAO2A, CIBAR2, CIP2A, CIPC, CITED2, CLDN10, CLDN16, CLIC5, CLIP1, CLMP, CLSTN2, CLXN, CMPK2, CMTM7, CNBD1, CNIH3, CNTN3, CNTN4, CNTNAP2, CNTNAP4, COBLL1, COG6, COG7, COL12A1, COL14A1, COL23A1, COMMD3, CORIN, CORO2A, COXFA4, CPNE4, CPNE8, CPSF7, CPVL, CRAMP1, CRAT, CRB2, CREB3L1, CREB5, CRISPLD2, CRTC1, CRYM, CSF1, CSMD2, CSRNP1, CSRNP3, CSRP2, CTBP1, CTIF, CTNNA1, CTNNA3, CTNNAL1, CTNNBL1, CTNND1, CTPS2, CTTNBP2NL, CUL5, CUX1, CWC22, CWF19L2, CYLC1, CYP7B1, CYRIA, DAAM1, DAB1, DAD1, DAGLA, DAOA, DAP, DAPK1, DBI, DCAF12L2, DCK, DCUN1D3, DDAH1, DDC, DDX1, DDX18, DDX60, DEFB132, DENND1A, DENND5B, DEUP1, DHCR24, DHRS2, DHX15, DIDO1, DIP2A, DIPK2B, DIS3L2, DLG1, DLG2, DLG5, DMGDH, DNAAF11, DNAJA2, DNAJB4, DNAJB9, DNAJC1, DNAJC27, DNASE2B, DNM1L, DOCK10, DOCK2, DOCK5, DOCK9, DOP1A, DPH6, DPY19L2, DPYD, DR1, DSC1, DSCAM, DTWD2, DYNC2H1, DYNC2I1, DYNLRB2, DZANK1, DZIP1, E2F5, E2F7, EBF2, EBF3, ECE1, ECI2, ECPAS, EDA2R, EDC3, EDN1, EEFSEC, EFCAB12, EFEMP1, EFNA5, EFNB2, EGLN3, EHF, EID1, EIF2AK1, EIF2AK4, EIF4E3, EIF5B, ELL2, ELOVL5, ELP1, EMCN, EML6, ENO4, ENPP3, ENPP4, EOMES, EPHA7, EPHX1, EPM2A, EPS8, ERC1, ERC2, ERCC6L2, ERN1, ERRFI1, ESF1, ESR1, ESRRG, ETAA1, ETF1, ETFA, ETNK1, ETS1, ETV6, EVA1C, EVI5, EVL, EXOC4, EXOC6, EXT1, EXTL2, EYA1, EYS, F9, FABP12, FABP5, FAM110B, FAM111A, FAM117B, FAM13A, FAM162A, FAM170A, FAM174B, FAM181B, FAM204A, FAM81A, FAM9C, FANK1, FAR1, FARP1, FAT1, FAXDC2, FBN1, FBXL17, FBXL5, FBXO33, FBXO38, FBXO4, FBXO42, FCHO2, FCRLB, FEM1C, FERRY3, FGD6, FGFR2, FIGN, FLNB, FLRT2, FMR1NB, FNBP1L, FNDC3B, FOXN3, FOXP1, FRAS1, FRRS1, FSCB, FST, FSTL5, FTMT, FTO, FUT8, FUT9, GABBR2, GABRB2, GABRB3, GALC, GALK2, GANC, GARIN2, GAS1, GAS7, GATA6, GATM, GBE1, GBP5, GBP6, GCLC, GCNT2, GDAP1, GDF10, GIMAP5, GIPC2, GLI3, GLRX, GLYATL1, GMDS, GMPS, GNAI1, GNAQ, GNB5, GOLGA6L6, GOLGA7, GOT1, GOT2, GPAM, GPC3, GPC5, GPC6, GPR107, GPR141, GPR149, GPR155, GPR158, GPR173, GPR37, GPR63, GRAMD2B, GRB10, GREB1, GRIA3, GRIK2, GRIK4, GRK7, GRM3, GRM7, GSR, GSTA1, GTF2I, GTF3C6, GULP1, GXYLT1, H2AZ1, HAO2, HCFC2, HDAC4, HDAC9, HDC, HDGFL1, HECTD1, HECTD2, HECW2, HELT, HEMK2, HERC2, HERC3, HEY2, HGD, HIF1A, HINT1, HLX, HMGCLL1, HMGCS2, HMGXB4, HMOX2, HMX3, HNMT, HNRNPC, HOMER1, HOPX, HPD, HRH3, HS3ST1, HS3ST2, HS3ST3A1, HSD11B1, HSD17B4, HSDL2, HSPA4, HTR1A, HTR1B, HTR3A, HUNK, HYLS1, ID2, IFNLR1, IFT22, IFTAP, IGFBP3, IGFBP7, IGSF9B, IL10RB, IL13RA1, IL1RAP, IL1RAPL1, IL20RB, IL36G, IL6R, ILRUN, IMMP2L, IMPA2, IMPG1, INPP5A, INSC, INSIG2, IPMK, IQGAP1, IQGAP2, IQUB, IRAK1BP1, IREB2, IRF2BPL, IRS2, IRX2, IRX3, ITGA1, ITGA11, ITIH5, ITPR2, ITPRID2, IYD, JMY, JPH2, KANK1, KANSL1, KAT6B, KBTBD2, KCMF1, KCND2, KCNH7, KCNK13, KCNMA1, KCNMB2, KCNMB4, KCNN2, KCNQ4, KCTD8, KDM4C, KHDRBS3, KIAA0232, KIAA0319, KIF15, KLF10, KLF13, KLF4, KLF6, KLHL28, KLHL29, KLK15, KLK2, KLK3, KNTC1, KRR1, KRT80, KYNU, LACTB2, LAMA1, LAMC1, LARGE1, LBH, LCOR, LCP1, LDAH, LDLRAD4, LECT2, LEF1, LIFR, LIMCH1, LIPC, LMX1A, LMX1B, LNPEP, LNPK, LNX2, LPAR3, LPP, LRBA, LRGUK, LRIG3, LRMDA, LRRC1, LRRC3B, LRRCC1, LRRIQ1, LRRTM4, LSM11, LTBR, LTF, LURAP1L, LUZP1, LUZP2, LY75, LYRM1, MAB21L3, MACF1, MACROD2, MAF, MAFB, MAGEB18, MAGI3, MAML2, MAN2A1, MAN2A2, MANEA, MAP1LC3B2, MAP3K7, MAP6, MAPK10, MAPK4, MAPKAP1, MARCKS, MATN1, MB, MB21D2, MBNL1, MBP, MC5R, MCCC2, MCM7, MCM8, MCM9, MCPH1, MCU, MEAF6, MECOM, MED10, MED13L, MED27, MEF2A, MEIS1, MEP1A, MERTK, MESP2, MET, METTL15, METTL21A, METTL2B, METTL8, MFHAS1, MIA3, MIB1, MIB2, MICU3, MID1, MKLN1, MKRN3, MLEC, MLH1, MLLT10, MLXIP, MME, MMP16, MMP20, MMP26, MMUT, MON1B, MON2, MORN2, MPDZ, MPHOSPH6, MPP7, MPRIP, MRPL33, MRPL39, MRPS27, MRPS6, MS4A6E, MSH3, MSRB3, MSX2, MTA2, MTARC1, MTDH, MTHFD1L, MTMR2, MTMR9, MTOR, MTUS1, MUC20, MVB12B, MX2, MYB, MYBPC1, MYCBP2, MYCN, MYL10, MYLK, MYO10, MYO1D, MYO3B, NAA11, NALF1, NAMPT, NAV1, NAV2, NBEA, NCAM2, NCEH1, NCF4, NCOA7, NDUFAF6, NEDD1, NEDD4L, NETO1, NFE2L3, NFIB, NGF, NIBAN1, NIBAN2, NIN, NIPA2, NKAIN2, NLGN1, NLGN4Y, NMBR, NMD3, NME9, NOCT, NOL10, NOSTRIN, NOX5, NPAS3, NPHP3, NPNT, NPVF, NPY, NR2F1, NR2F2, NR3C2, NRCAM, NRG3, NRIP1, NRXN3, NSMAF, NT5DC3, NTM, NTNG1, NTRK2, NTRK3, NUAK1, NUCKS1, NUDT11, NUF2, NUFIP1, NUMB, NUP205, NUP210, NUP35, NVL, NXPH1, NXPH2, ODC1, OLA1, OLFM4, OPA1, OR10Q1, OR2T11, OR4F15, OR4K1, OR4M2, OR51A7, OR52K1, OR9A2, ORC5, OSBP, OSBPL10, OSBPL3, OSTM1, OTULIN, OXCT1, P3H2, PABPC1, PABPC5, PACSIN2, PAK4, PAPSS1, PARD3, PARD3B, PARK7, PARN, PARP1, PARP11, PARP8, PARVA, PBX3, PCDH10, PCDH15, PCDH20, PCDHA1, PCDHA2, PCDHA3, PCDHA4, PCED1B, PCNX1, PCSK4, PDCD4, PDE10A, PDE4B, PDE4D, PDE8B, PDE9A, PDGFD, PDHA2, PDLIM5, PDSS2, PDZD8, PDZRN3, PENK, PER2, PEX13, PEX2, PEX5L, PFKP, PGM5, PGS1, PHF12, PHF14, PHKA1, PHLDB2, PIAS1, PIEZO2, PIGV, PIK3AP1, PIK3C3, PIK3R1, PIP4K2A, PIP4P2, PITHD1, PITRM1, PKHD1, PKIA, PKN2, PLA2G4A, PLCB4, PLCXD3, PLD6, PLEKHG4B, PLK2, PLPP1, PLPP3, PLTP, PLXNA4, PM20D2, PMEPA1, PMFBP1, PNOC, POC1A, POLE2, POLI, POLR1D, POT1, POU2AF1, POU2AF2, POU2AF3, POU3F1, POU4F1, POU5F1B, PPARG, PPARGC1B, PPFIA2, PPFIBP2, PPM1H, PPM1L, PPP1CB, PPP1R12A, PPP1R12B, PPP1R1C, PPP1R36, PPP2R2A, PPP3CA, PPP4R3A, PPP6R3, PRDM1, PREP, PRICKLE1, PRICKLE4, PRKAR2A, PRKAR2B, PRKCA, PRKCD, PRKD1, PRKG1, PRKRIP1, PRL, PRMT6, PROK2, PRPF19, PRPF39, PRR15L, PSAT1, PSD3, PSD4, PSEN1, PSMA1, PSMD14, PTCH1, PTGFR, PTK7, PTPDC1, PTPRB, PTPRM, PTPRR, PUM1, PUS10, PUS3, PWWP3B, PXDN, QSOX1, RAB11FIP3, RAB23, RAB27A, RAB6B, RAB7A, RABL3, RAD21, RAD54L2, RALGAPA1, RALGAPB, RALGPS1, RANBP17, RANBP3L, RAPGEF2, RAPGEF4, RARB, RASEF, RASGEF1B, RASGRF2, RASSF8, RBBP8, RBM25, RBM33, RBMS1, RBMS3, RBPJ, REEP3, RFC1, RFX2, RFX6, RFX8, RGMA, RGMB, RGS2, RHOBTB3, RHOJ, RHOT1, RICTOR, RIN2, RIPK2, RNASEH2B, RND3, RNF170, RNF7, RNGTT, ROBO1, ROBO2, ROBO4, ROCK1, ROR1, RORA, RPLP1, RPRD1B, RPS24, RPS6KB1, RRAS2, RTP4, RUNX1T1, RUVBL1, RYR3, S100P, S100Z, SALL1, SAMD5, SARAF, SASH1, SBSPON, SCAP, SCEL, SCGB1D1, SCNN1A, SCNN1G, SCO1, SCOC, SDAD1, SDK1, SEC23IP, SECISBP2L, SELENOP, SEMA3A, SEMA3C, SEMA6A, SEMA6D, SENP6, SERINC5, SERP1, SERPINA3, SERPINB2, SERPINI1, SETD3, SGIP1, SGK3, SH2D4B, SH3PXD2B, SH3RF1, SH3TC2, SHANK2, SHC4, SHF, SHISA3, SHISA6, SHLD1, SHMT2, SHPRH, SHROOM3, SIAH1, SIL1, SIRPG, SKAP1, SKAP2, SLC14A2, SLC16A7, SLC16A9, SLC19A2, SLC1A2, SLC22A4, SLC23A2, SLC26A3, SLC30A8, SLC35A3, SLC35B3, SLC35D4, SLC35F1, SLC35F2, SLC35F5, SLC36A2, SLC36A4, SLC38A1, SLC39A11, SLC44A3, SLC45A1, SLC45A4, SLC4A10, SLC5A11, SLC7A2, SLC9A7, SLC9A9, SLCO1B3, SLCO2A1, SLIT2, SLITRK1, SLTM, SMARCA1, SMARCA2, SMCHD1, SMPX, SMS, SNAI2, SND1, SNX10, SNX16, SOAT1, SOCS6, SOX11, SOX6, SPACA1, SPAG17, SPATA13, SPATA31D1, SPESP1, SPINK14, SPIRE1, SPOCK1, SPON2, SPP2, SPRY1, SPSB1, SRBD1, SRGAP3, SRPX2, SSH2, ST3GAL1, ST3GAL5, ST6GALNAC1, ST6GALNAC5, ST7, ST7L, ST8SIA1, STAG1, STAM, STAR, STAT3, STEAP4, STIMATE, STK3, STOML3, STON2, STPG1, STPG2, STT3B, SUCLG1, SUCLG2, SUCO, SUFU, SUGCT, SUMO3, SV2C, SYCP2L, SYDE2, SYK, SYNDIG1, SYT1, SYT4, SZRD1, TAB2, TAC1, TAFA2, TANC1, TANC2, TBC1D19, TBC1D2B, TBC1D5, TBCCD1, TBL1XR1, TBX3, TCERG1L, TDRD1, TECPR2, TECTB, TENM2, TENM4, TESK2, TEX29, TEX36, TEX55, TFEC, TFPI, THBS1, THRB, THSD4, THSD7A, THSD7B, TIAM2, TIPE1, TJP1, TJP2, TLE1, TLE3, TLE4, TLK1, TLL1, TLL2, TLN2, TLR3, TLR5, TMEFF2, TMEM135, TMEM164, TMEM207, TMEM245, TMEM260, TMEM33, TMEM38B, TMEM45B, TMEM60, TMEM87A, TMEM87B, TMEM8B, TMEM92, TMPRSS2, TMPRSS3, TMT1A, TMTC1, TMTC2, TNFAIP8, TNFRSF10B, TNFRSF1B, TNFSF10, TNFSF11, TNFSF8, TNP1, TNRC6B, TOB2, TOP2B, TOR1AIP1, TOX2, TPCN1, TPD52L1, TPRG1, TRAF3, TRAM1L1, TRAT1, TRHDE, TRIB1, TRIT1, TRPC3, TRPC5, TRPS1, TSC22D3, TSHZ3, TSPAN5, TSPEAR, TSPY10, TTC12, TTC39A, TTC39C, TTF1, TTLL5, TTLL6, TXK, TXLNB, TXNDC16, TXNDC5, TXNRD1, TYMP, TYRP1, UACA, UBAP1, UBE2D1, UBE2G1, UBE2G2, UBE2V2, UBE3C, UBL3, UBR4, UCP3, UGT8, ULK4, UNC13C, UQCC2, URI1, USP17L2, USP25, USP29, USP3, USP43, USP54, USP7, UST, UTS2B, VAC14, VAV1, VEPH1, VGLL3, VLDLR, VPS13A, VPS13B, VPS13C, VPS13D, VPS50, VWC2, WASHC3, WDFY2, WDFY3, WDR11, WFDC2, WIF1, WSB1, WT1, WWC2, WWC3, WWOX, XCL1, XCR1, XKR4, XKR9, XPNPEP1, XPO7, XRN1, YARS2, YIPF5, YPEL1, YTHDC2, YTHDF1, ZBBX, ZBP1, ZBTB10, ZBTB7C, ZBTB8B, ZC2HC1A, ZCWPW2, ZFAT, ZFHX3, ZFHX4, ZIM2, ZMIZ1, ZMYM4, ZNF106, ZNF385B, ZNF385D, ZNF521, ZNF532, ZNF536, ZNF608, ZNF621, ZNF697, ZNF704, ZNF714, ZNF8, ZNF804A, ZNF92, ZPLD1, ZSCAN5A, ZSWIM2, ZWILCH, ZWINT, ZZEF1
Column: emmm0006-0651-sd13.xlsx-Rescued-SymbolGenes

Paper: PMC4023887
